Gene lists read by software from the paper's tables and supplementary files (Rummagene). Names were converted to human gene symbols, whatever the organism studied; row order is not kept.

Genes (15): ETV6, MYB, CCND3, JAK1, FAT1, NT5C2, FAT3, SMARCA4, KMT2A, KMT2C, KMT2D, JAK3, NR3C1, DNMT3A, DDX3X
Column: HEM3-9-e70148-s005.xlsx-Hoja1-Gene

Paper: PMC12104817
